Paper: PMC11252768
Source: Rummagene, which extracts columns of genes from supplementary tables. Genes are given as human symbols even where the study used another organism, and not in the table's order.

Column: mmc1.docx-0-Primer
Genes (12): PTCH1, NANOG, CD24, ANPEP, PTCH2, EPCAM, SMO, HMGCR, CD44, THY1, GLI1, PROM1
